Gene lists read by software from the paper's tables and supplementary files (Rummagene). Names were converted to human gene symbols, whatever the organism studied; row order is not kept.

Genes (27): AGO1, AGO2, AGO3, AGO4, BTG2, CNOT1, CNOT10, CNOT11, CNOT2, CNOT3, CNOT4, CNOT6, CNOT6L, CNOT7, DGCR8, DICER1, DROSHA, PAN2, PAN3, PARN, PRMT5, TARBP2, TNRC6A, TNRC6B, TNRC6C, TOB1, XPO5
Column: 13059_2024_3214_MOESM2_ESM.xlsx-Table_S3-Table_S3_The_expression_levels_of_miRNA_endo-siRNA_pathway_genes_TPM

Genes (27): DDX39B, FKBP6, GLI1, GLI2, GLI3, GPAT2, GTSF1, HENMT1, MAEL, MOV10L1, MYBL1, PIWIL1, PIWIL2, PIWIL3, PIWIL4, PLD6, PNLDC1, RNF17, SETDB1, SPOCD1, TDRD1, TDRD12, TDRD5, TDRD6, TDRD7, TDRD9, TDRKH
Column: 13059_2024_3214_MOESM2_ESM.xlsx-Table_S5-Table_S5_The_expression_levels_of_piRNA_pathway_genes_TPM

Paper: PMC10964541
